Paper: PMC8660621
Source: Rummagene, which extracts columns of genes from supplementary tables. Genes are given as human symbols even where the study used another organism, and not in the table's order.

Column: aging-13-203714-s004.xlsx-Supplementary_Table_3-Supplementary_Table_3_Univ_cox_analysis_of_activated_B_cell-related_genes_in_TCGA_CESC_p_0_05
Caption: criteria. Univariate cox analysis showed that 420 of these genes had significant prognostic relevance (**Supplementary Table 3**)
Genes (296): ABI3, VCAM1, SH2D1A, RTP5, MPEG1, CCR5, TNFRSF13B, DOCK2, CLEC10A, TLR10, TREML1, ADA2, C1QA, CD37, SELL, CD300LF, CD33, CD4, CELF2, CD96, WDFY4, BLK, RGS1, BATF, GPR18, CD52, HEATR9, CXCL13, RUFY4, ABCD2, RCSD1, IL16, PTCRA, SLAMF1, TBC1D10C, CD86, ASGR2, XCR1, PTPN22, APOBEC3H, TIGIT, CD3G, P2RY13, GYPC, MS4A7, C1QB, CXorf65, SASH3, ARRDC5, ITGB2, IKZF1, CD3E, PTGDS, RGL4, CD53, APOC1, PYHIN1, LGALS2, ICOS, DOK2, CALHM6, RHOH, HTRA4, SIGLEC8, FOXP3, KLRB1, SLAMF6, ITM2A, CD7, FAM78A, ARHGAP9, FGD3, CLEC9A, CLEC2D, TBX21, GPR174, TESPA1, PARP15, GZMH, KLHL6, ZNF683, ZBTB32, MFNG, PSTPIP1, IL21R, SPIB, IFI30, LYZ, GIMAP1, CD79A, FERMT3, GPR65, TIFAB, TNFRSF1B, MAP4K1, FCMR, CD80, CORO1A, CD3D, CD28, CRTAM, AMPD1, GZMK, S1PR4, PLA2G7, TIPE2, EOMES, RIPOR2, SLA, LSP1, NCKAP1L, JCHAIN, ITGAL, CD27, SLAMF8, AIF1, CD5, TMEM244, SP140, ANKRD55, CXCR6, GAPT, IL12RB1, JAK3, PIK3R6, TMEM273, PDCD1, GRAP2, MYO1G, FGD2, LST1, MS4A1, IRF4, GAB3, NUGGC, STAC3, IGL, RASGRP2, BTK, APBB1IP, HCST, SSTR3, NCOR2, CD6, NFAM1, RAMP3, SIT1, CD72, TNFRSF9, PTPRC, CCR2, CD79B, C1orf54, NKG7, IL18RAP, CD84, NLRC3, IGSF6, C1orf162, CD244, CD247, CLEC4A, SPI1, EVI2B, CCR7, CCL5, PNOC, TRAT1, GPR171, NIBAN3, PRAM1, CLNK, TLR7, SELP, PTPN7, CXCR3, CD38, CD74, PLD4, IFNG, PIM2, ACAP1, IKZF3, LILRB4, BTLA, ARHGAP30, MZB1, APOBR, FCRL1, ZNF80, JAKMIP1, CST7, FUT7, RNASE6, LAT2, NCF4, SPN, IL9R, AOAH, CD8A, GNG8, P2RY12, SLA2, BIN2, CLEC12A, ZC3H12D, SIRPG, SNX20, HCK, IL12B, CASS4, SLFN14, LY86, SIGLEC1, PLA2G2D, HVCN1, LAPTM5, GZMM, MYO1F, RASAL3, LY9, IGFLR1, GIMAP4, FASLG, SLFN12L, UBASH3A, SCML4, LCK, TNFSF13B, MS4A6A, HAMP, PILRA, FCRL3, APOBEC3G, EVI2A, GPBAR1, P2RY8, TARP, SCIMP, GNGT2, P2RY10, PEAK3, AGAP2, GIMAP7, FCER2, CFP, IL10RA, CTSW, IL18BP, CTLA4, JAML, AKNA, ACKR1, C16orf54, PPP1R16B, SELPLG, SAMD3, RAB33A, TYROBP, POU2AF1, CCL19, TTC24, ELMO1, GTSF1L, ARHGAP15, CYTIP, ZNF831, CD226, CD48, TCL1A, CPNE5, WAS, ZAP70, HAVCR2, SEPTIN1, IL27, LILRA4, IL2RG, CD40LG, CD19, ITK, GPR183, PRKCB, STAP1, ICAM3, DPEP2, CD2, VPREB3, LAG3, CEACAM21, TMC8, BFSP2, GMFG, KLRD1, FGL2, GIMAP5
